Gene lists read by software from the paper's tables and supplementary files (Rummagene). Names were converted to human gene symbols, whatever the organism studied; row order is not kept.

Genes (6): ARHGDIA, BCL7A, BGLAP, GAPDH, SPP1, ZNF385A
Column: 13018_2025_6485_MOESM1_ESM.docx-0-Name

Paper: PMC12717756
